Paper: PMC12282195
Gene lists read by software from the paper's tables and supplementary files (Rummagene). Names were converted to human gene symbols, whatever the organism studied; row order is not kept.

Column: msystems.00697-25-s0001.xlsx-Table_S1-Gene_Names_primary
Genes (336): RASSF2 CORO7 ACTR2 ERP44 WDR1 IGF2BP1 BID ATP2A3 SRSF11 EEF2 ABCF1 SRP14 NDUFS2 CANX PA2G4 DBI ATP5PO FASN SIRPA RNH1 EEF1G H2AC20 THEMIS2 SNRNP40 RPL9 SOD1 TYMP NOMO3 HUWE1 SLC75A1 ECHS1 IARS1 PCNA STT3A ECH1 ANXA5 THOC2 CTSC LCP1 XPNPEP1 CPNE1 ACBD3 RPL13A GLUD1 FKBP4 MPO PARK7 ACAT1 ACTN1 MRTO4 RAP2A TMED10 NHP2 CTPS1 DDX21 AK2 SMCHD1 CARS1 ADPRS ZDHHC17 IMMT HAX1 ETHE1 OXSR1 MYO1F GAPDH GCN1 PDIA3 GFPT1 SAP30 HADHA P4HB TUBA1B BAK1 RPS3 TBC1D10B EIF2S2 MCM2 PPIA SERPINB10 TOP1 IQGAP1 SDF2L1 ATIC HLA-B TMPO YWHAH GPS1 ERO1A RPN1 ACTR3 CS SNRPD3 DLST PSMC6 YIF1B MATR3 CORO1A CMAS GSN CLTA ACADM SUPV3L1 CLTC EIF4A2 ARHGDIA BAX RUVBL1 SNU13 EIF4H PEX13 ACTR1A CAD FERMT3 MSN HSPH1 EXOC5 RPL8 MYH9 RASGRP2 LETM1 H1-10 PPP3R1 EIF5A TMX1 FLNA SERPINB8 ARHGDIB SIGLEC6 DHX9 RANGAP1 MRPL9 CAND1 DNPH1 ABRACL PCBP1 DDX17 BCAT1 LSP1 TPI1 DCTN4 UBE2N MNDA RPS8 ITGAL SHC1 HNRNPF EXOC6 PSMB9 RPLP0 ATAD3A ACTB RPS27A LAMTOR2 SORD DOK1 RPL12 NOP56 NUCLEOLIN SART1 RPS19 ATP1A1 RPL10 NPM1 GRN ANXA6 PAICS MOGS TMOD3 ATP5F1B SH3BP1 SART3 TKT CAT ATP5F1A DOCK11 HSP90AB1 RNPS1 TCP1 NONO PRKAR1A APEH APPL1 PGD DPF2 TUBB CLIC1 H1-5 ICAM3 ATP5MG NFATC2IP SEPHS2 ENO1 DPP3 ATG3 NELFA IDH1 ARPC5L SNRPE GALNT1 HNRNPA2B1 SHMT2 NUP210 TXNL1 PPP2R1A GMFB GMIP LONP1 NNT TIMM44 PLEC SERPINB1 TWF2 HNRNPL KPNA4 TAGLN2 CAPG LRCH4 CFL1 PRDX2 FMNL1 TOMM22 TXN PRKCA MGST2 PKM PTMA YWHAG MCM6 GALE HNRNPDL MACROH2A1 P4HA1 EEF1B2 HSPA5 RHOT2 VAT1 SNRPG HYOU1 MTA2 ZYX PTBP3 ACTN4 SF3B1 DHX38 GBE1 RANBP2 SCP2 CYB5B PLCG2 AP1B1 MCFD2 GARS1 LBR DPM1 YBX1 VPS26A XRCC5 HNRNPU PPP1R18 DLD USP5 TBCB UBA2 IL1RN SPG21 HARS2 ANPEP HSP90B1 RUNX1 RHOA TLN1 PRKCSH SNX3 IMPDH2 NARS1 RPS3A ARHGEF1 HNRNPUL2 PYGB ATG7 GPI CALR GSPT1 POLR1G IMPACT RPS28 CNDP2 PRKDC RAC2 PSMD7 GTF2I NACA MEAF6 RPS6 ABCE1 PIGT GNAI2 AARS1 MTREX GMFG RPL5 CBX3 SF3B3 TAF15 HSPD1 SRPRA MTHFD2 HSPA8 ILF3 NDUFS1 INPPL1 PSMB4 OTUD6B TRIM28 SUB1 CLGN GIT2 SASH3 GLIPR2 SF3A3 ADGRE5 NFKB1 SND1 TALDO1 HARS1 SUN2 KIF5B SFPQ RPN2 LPCAT2 MYO1G MTDH ALDOA GANAB CTDP1
